Paper: PMC9163145 (part 1 of 3)
Source: Rummagene, which extracts columns of genes from supplementary tables. Genes are given as human symbols even where the study used another organism, and not in the table's order.

Column: mmc2.xlsx-arterial-EP300
Caption: See also **Table S1**  Table S1. Severe-COVID-19-associated genes identified by RefMap, related to Figure 2
Genes (227): SHANK3, EEPD1, IDO1, OXR1, RPS27L, TCF12, MICAL3, TRIO, ZFR, MAPK11, JARID2, FBRSL1, ATP6V1E1, MCPH1, ABCC4, BRD1, UBXN4, ANXA4, PLEKHA2, TPST1, TMCC1, FKBP5, PTPRB, FRMD4B, CECR2, SDCBP, TMEM100, ATP2B4, NRG1, LIFR, CDC14A, FNDC3A, PPIL2, PTPRG, VGLL4, TIMP2, PLEC, IVD, FHIP2B, CSGALNACT1, MSL1, FES, DACH1, DIAPH1, RASSF3, OPA1, CCDC88A, AFAP1, ATR, TM6SF1, CTSB, VIPR1, PITPNB, PPP3CA, PPP6R2, SMAD6, OCLN, EWSR1, SULF1, PRKCE, SNAP23, ZNF704, PLXNB2, ANKRD44, ANAPC1, NAMPT, PDLIM7, NUP35, SIL1, ARNT2, CABIN1, ATXN7L1, ACYP2, KATNBL1, ROCK2, ZCCHC2, IGF1R, PRKDC, KANSL1, PTBP2, APOL3, IFNGR2, TBC1D5, FGF12, VEGFA, LIMK2, ZNF366, RAP1B, SREBF2, SPIDR, TRAM2, KLF13, EFHC1, POC1B, TTC28, PCMTD1, CAPZB, HDAC4, EPSTI1, SNED1, MECOM, PDE4D, MMP16, ARHGAP26, SHISA5, ZBTB38, GPRC5A, RBX1, BCR, TRPM3, DDX46, CTIF, LIMA1, RNF215, DDX17, PRDM16, NFKB1, SRPK2, TRIM69, VWF, PLXND1, AKAP13, ABI3BP, SGSM1, ANKS1A, TBX1, IL6ST, MED15, GAS2L1, MEIS2, PICALM, MTMR3, AAK1, ATXN2, TMEM184B, HTT, RORA, SSH2, SEMA6D, CMSS1, TBC1D9B, THSD4, MYH9, BBX, RARS2, FOXP1, SH3BP5, CARD10, KALRN, KRAS, L3MBTL4, ZNF638, ARFGAP3, SLC35F5, SYN3, SLC2A3, HIVEP3, CCDC91, EFNA5, KDM3B, LDLRAD4, PIK3R1, SLFN5, ZBTB20, SH3BP4, ILKAP, GRB10, CYSTM1, PIGL, AGO2, MAFF, KIAA1671, PEAK1, RBM6, TPST2, LPP, CBL, SNX13, ERGIC1, OTUD7A, SYNJ2, TRAPPC9, NCOA2, ASCC2, PIM3, DGCR2, RAB6A, TNRC6B, ARL15, CFDP1, CASC3, DOP1A, TRAPPC11, NSMCE2, SH2B3, RNF130, B2M, TBC1D22A, TRIOBP, ZHX2, ITGA5, VAPA, TCF20, NFIB, ZNRF3, DIP2B, CENPC, TLE4, HMBOX1, PDLIM3, DDX42, USP37, TCERG1, SOX5, ASAP1, XXYLT1, SNX1, PARVB, AOPEP, XRN1, ARC, HPCAL1, PLXNA4, EXT1, TEX14, STK24, RSRC1

Column: mmc2.xlsx-AT1-ZDHHC17
Caption: See also **Table S1**  Table S1. Severe-COVID-19-associated genes identified by RefMap, related to Figure 2
Genes (372): TRPC1, RB1CC1, JARID2, DCTN4, PRR14L, PLXNB2, BRD1, ANXA2, CTIF, TBC1D5, FTO, SNX13, UBXN4, RNASEH2B, SLC19A1, AP4E1, HNRNPK, EWSR1, ZBTB20, KDM3B, ZNF638, MYO5A, SLC20A2, DDX46, EVPL, SREBF2, KCNIP1, COBLL1, NAMPT, FARP1, SCAP, OCLN, VWA8, FAM13A, RBFOX2, USP13, PDE4D, MLXIP, SETD2, STAU2, ABHD2, PIAS1, ZFR, MED15, ESYT3, SNAP23, PPM1B, FHIT, COL4A3, IGF1R, TCERG1, MAGI1, CRTC3, ZNF236, GAB2, PITPNB, SLTM, DPYSL2, TTC13, LINGO1, CCDC12, ZNF704, RHOBTB3, UBL3, EPB41L4A, RFX7, LAMA3, TIMP3, AGO2, AP1S3, ADAM10, RALGPS1, ANKRD44, APC, NDUFS4, SMYD2, GLG1, ZNF106, RNPEP, ABHD17C, LIPH, SCNN1A, RPH3AL, TMEM184B, HPCAL1, UBE2E1, CHD7, SLCO3A1, RARS2, MAGI2, EIF3H, RBMS2, FCHSD2, RBPMS, SPRED1, ACYP2, CNOT6, HDAC4, DIAPH1, LRRFIP2, BCAR3, NSF, RAPGEF2, ATP13A3, ST6GAL1, MBNL1, PICALM, MLPH, SACM1L, WASL, ZBTB38, L3MBTL4, TMCC1, SEMA6D, DENND3, ABCC5, CAPZB, PTBP2, GK5, NDUFAF6, PARP8, MVB12B, ME3, XRRA1, CGNL1, NSMCE2, COMMD1, GRIP1, USP40, PPIL2, ATXN10, CBLB, RSRC1, C8orf34, ILRUN, MECOM, BAZ2B, MSL1, PGS1, CLPTM1L, ATR, TXK, FDFT1, MBP, MYO10, STARD13, NDST1, VEGFA, KLF13, ULK4, DTNA, DGCR2, CDC27, PTPRF, INTS10, AAK1, CCDC171, ALS2CL, ARL8B, CCND3, HNRNPA2B1, ANXA4, RB1, PRRC2B, DDX17, CABIN1, SEMA5A, FNDC3A, MORF4L1, PIGL, CYRIB, STK3, PACSIN2, REEP1, OTUD7A, SNX1, PLCL1, GGA1, SH2D4A, ANKRD11, DCLK1, ZNF292, MED13L, HTT, LIMK2, SMAD6, PCCA, PLAAT3, AFAP1, TTC7A, PTPRG, MAPK1, ATXN2, NBEAL2, KATNBL1, USP34, PCED1B, CFLAR, PISD, MRTFA, IPO11, ATAD2B, ROBO1, ANAPC1, NFIB, TPST2, ERGIC1, CHP1, ABO, LARP1, PRKCE, FGD4, SUSD2, CERT1, WWC1, ATP11B, MITF, STK24, RAB6A, UBE2D2, TFDP2, VSIG10, NPNT, KATNAL1, PEBP4, KIAA0825, SNED1, KCNQ3, RBBP8, NOL10, DMXL2, SLC35F5, SPOP, GRHL2, KIAA1671, CLASP2, BMPR1B, NOS1AP, FBXO28, RNF130, WWP1, CCDC91, CYTH1, CELSR1, CNTN6, TJP1, RBM33, HSDL2, SPIDR, RNF19A, CHD2, GPRC5A, SNX22, EXT1, RHOBTB2, TMPRSS2, CEP170, TBC1D22A, MBNL2, RNF111, SPRED2, TCF20, CAB39, CAV1, PARVA, TNRC6B, DPYD, DROSHA, PIK3R1, NISCH, REV1, PRDM16, DOCK5, FRY, PIP5K1A, EP300, SPRING1, PPP4R2, ARAP1, SLC25A37, PCMTD1, BCL2L13, ATP2B4, KLHL29, IL6ST, ACSL3, BBX, MYO1B, CAPN2, MYO5C, APP, PPP6R2, RNF145, NRBP2, JAK1, PRPF40A, TIMP2, CNTN4, ZDHHC11B, FNDC3B, ABL1, PRKCZ, CDK13, FOXO3, FADS3, ITGB6, EIF5B, PIM3, MEF2A, RAP1GAP2, RHOA, AKAP13, SESTD1, CMTM7, CMSS1, ITSN1, TSPAN12, BCR, MSRA, ARHGEF26, NEDD4L, PTPRQ, SDCCAG8, UBE2L3, CFDP1, CTNNA1, FAF2, IFNGR2, SERINC5, YPEL2, PARD3B, B2M, TRIOBP, TRIM37, NCKAP5, BRD10, RBMS3, MYH9, MTA3, PKP4, ABI3BP, IQCJ-SCHIP1, PRKDC, PTK2, SIL1, COMT, TRAK1, DIP2B, MTMR3, HDAC7, NCOA2, SNTB1, MACF1, RAB31, PDE8A, KANSL1, BCAS3, AOPEP, POR, SEMA4B, RBM6, ROCK2, PI4KA, MCPH1, CAST, CD47, SERF2, TTC28, XRN1, ASPH, HIVEP3, FOXJ3

Column: mmc2.xlsx-AT2-FHIT
Caption: See also **Table S1**  Table S1. Severe-COVID-19-associated genes identified by RefMap, related to Figure 2
Genes (347): NSF, DDX42, RSRC1, TLE4, DIAPH1, MFHAS1, NOS1AP, NPNT, PARVA, ZNF710, RHOA, FRMD4B, CCND3, ATXN10, DLGAP1, NRP2, ZNF106, GLG1, VGLL4, ABCC4, VDR, TMPRSS2, MAST4, GAB2, CAPN2, ST3GAL5, RFX7, PRRC2B, MAGI2, VWA8, ACYP2, EWSR1, PCDH9, PGS1, MACF1, LIMA1, PTPRM, HNRNPK, EIF5B, NDUFS4, RNF145, SPRED1, ARHGAP26, KLF13, MCPH1, ROCK2, TACC1, TCF20, GOSR1, ACSS3, DDX17, OSBPL10, ZFYVE16, PTPRF, PCSK6, NFIB, UBE2D2, MYO1E, OXR1, SERINC5, B4GALNT3, SCNN1A, FGFR1, MORF4L1, ARL15, FBXO28, ITSN1, EXT1, MAML3, ATP2B4, CDK13, ATP13A3, VMP1, RBBP8, ATR, TNPO1, TBC1D22A, CCDC12, LIPH, PIP5K1A, KDM3B, CYRIB, MAGI1, LARS1, LPL, ARL8B, FCHSD2, SLCO3A1, STK3, MTA3, ZNRF3, SLC20A2, ASPH, TOX, DAP, PTK2, PICALM, MTMR3, DMXL2, LARP1, CDK19, PEBP4, ITGB6, PRDM16, ALOX15B, B2M, PIM3, KLHL29, CAST, PPP6R2, MED13L, ST6GAL1, XBP1, PPM1B, BCAS3, MBP, TNRC6B, CMTM7, BBX, PBRM1, ATP6V0E1, CBLB, ILKAP, RAB6A, ZNF516, HIVEP3, CLPTM1L, CTNNA1, ZFR, PER1, AGO2, ERGIC1, RBM47, SPRED2, RB1, NTN4, RNF19A, VEGFA, TRIO, MRTFA, TMEM87A, BRD10, ZBTB20, ATP8B1, SNX1, FARP1, UBXN4, PMM1, MED15, STARD13, RBM6, MAPK1, RAD23B, LIMK2, CPQ, FTO, GLIS3, HERC1, LTBR, SLC35F5, PRKDC, PISD, EP300, FKBP5, FAF2, PDSS2, POR, PIGL, CAPZB, MTSS1, GGA1, YPEL2, NAMPT, TBL1XR1, SERF2, CABIN1, SEMA5A, PPIL2, SRPK2, CCDC91, USP40, IGF1R, CECR2, ATAD2B, SPAG16, L3MBTL4, MECOM, SPTBN1, FNDC3A, FMO5, EFNA5, STAU2, MYO1B, COMT, ZDHHC3, PITPNB, ZNF638, PRR14L, CCSER1, NSMCE2, MYO10, ARHGAP10, RBFOX2, PTPRG, JARID2, USP13, SACM1L, DGKD, COBLL1, XRN1, TTC28, TPST1, COL4A3, EIF3L, PREX2, PTP4A3, TCERG1, ILRUN, RARS2, DCTN4, SEMA4B, EXOC6B, IVD, CRIM1, DPYSL2, SIL1, PDE8A, TBC1D5, IL6ST, AKAP13, SMARCD3, ARHGEF11, SNX30, MYO5C, FDFT1, PDE4D, STK24, PPP2R2A, RAPGEF2, MBNL1, MSL1, MYH9, KIAA0825, NISCH, ARAP1, CMSS1, RBMS2, PAQR5, CRTC3, PPP4R2, HNRNPA2B1, SECISBP2L, SPIDR, ST3GAL1, FOXO3, SORT1, TFCP2L1, NAALADL2, KATNBL1, C8orf34, CELSR1, SCTR, TOM1, RALGPS1, USP34, PRKCE, ATXN7L1, PI4KA, DGCR2, SFTPC, GPRC5A, PCCA, SLC26A9, MEF2A, MLPH, DDX46, XRRA1, FOXJ3, ABHD2, ZBTB38, PIAS1, ETV1, ZNF385B, SNED1, CDC27, PACSIN2, TFDP2, EPDR1, HSDL2, ROBO1, PCMTD1, HTT, ZNF292, ESYT3, AUTS2, NOL10, RBPMS, HDAC7, USP36, TBC1D2B, ABL1, RBM33, CSNK1A1, CHD2, WWC1, ARHGEF3, UBE2E1, GRHL2, SETD2, MTF2, CHP1, SPOP, ACSL3, ANKRD11, SNTB1, ANKRD44, TMCC1, LYRM4, TRAK1, KIAA1671, PARP8, KLHL24, USP32, KANSL1, NFKBIZ, BAZ2B, CLASP2, PPM1H, CYTH1, HLA-A, ARFGAP3, HDAC4, MSRA, PRKCZ, REV1, CNTN4, CGNL1, ABHD17C, EDEM1, DOCK5, RAI14, OCLN, TNFAIP8, NCOA2, GADD45G, SREBF2, LRRFIP2

Column: mmc2.xlsx-basal-SESTD1
Caption: See also **Table S1**  Table S1. Severe-COVID-19-associated genes identified by RefMap, related to Figure 2
Genes (217): PPM1B, EWSR1, PRKCE, USP34, RNF19A, PIGL, MEF2A, HTT, PLAT, CASC3, ZNF638, SULF1, MYH9, RBX1, LARS2, CTDSPL, HOMER2, PRDM16, ZNF692, TRABD, HSDL2, ORC3, NRP2, DDX17, SCNN1A, PLXNB2, XPNPEP3, TCF4, BBX, LIMK2, SNX1, SHISA5, REV1, STK17B, CABIN1, SPIDR, RARS2, RHOA, PTK2, NISCH, ANKRD11, DIAPH1, CDC42, CAV1, ITGB6, CAPZB, NSMCE2, ERGIC1, THSD4, ADCY2, PARP8, ABO, DDB2, MCPH1, XRN1, BCR, PTBP2, MYO5A, MACF1, TRPV4, PITPNB, RBM33, TBC1D22A, MICAL3, STAU2, NTM, NUAK1, CHD7, MAGI2, NFIB, TMPRSS2, KREMEN1, MAPKBP1, CTNNA1, EXT1, CEP63, CMSS1, HNRNPK, CELSR1, RNF130, TTLL12, CAPN2, MTMR3, ZNRF3, UBE2N, OXR1, EIF5B, GRB7, TMEM184B, IQCJ-SCHIP1, MECOM, ZBTB38, KLHL29, PCDH7, PAM, IVD, ACYP2, LDLRAD4, ZNF516, SRGAP3, CHP1, TRMU, CAMTA1, NAMPT, LPAR1, SNX13, IL6ST, EFNA5, PDE4D, AOPEP, LARS1, ZNF280D, MORC2, GADD45G, PRMT8, SIL1, ATP13A3, OXCT1, UQCC5, JARID2, HIC2, MITF, SFI1, PLEKHA2, ARHGEF3, LDLRAP1, DGCR2, KDM3B, HSCB, RANGAP1, ITSN1, PPP6R2, RBM6, MRTFA, CTSB, UBXN4, RHOBTB2, MED15, GTF2E2, DPH6, DCLK1, STARD13, FDFT1, SERINC5, ATXN10, PPIL2, SLC25A17, FKBP5, GGA1, RSRC1, AP1S3, MBP, LPGAT1, CHST11, MAPK6, SLC35F5, PRKDC, PLCL1, GRHL2, ZNF292, RNF145, TMEM131, COPB2, AKAP13, L3MBTL4, MYO1E, DAP, PCCA, ATG16L2, CYTH1, FCHSD2, TNRC6B, GGT5, GK5, RB1CC1, TCERG1, USP37, EIF3L, TCF20, MSL1, ASPH, COMT, NCKAP5, MYO1B, NSMAF, PI4KA, ST6GALNAC2, GKAP1, ZFR, FBXO28, TTC28, DOCK5, JADE1, RAB6A, TNFAIP8, INTS8, GLG1, CMTM7, PTPRG, KATNBL1, SLC20A2, TRPS1, LIMA1, KIAA1671, ROCK2, NCOA2, ABCC4, FRMD4B, PACSIN2, TTC7A, RBFOX2, HIVEP3, PCMTD1, ZBTB20, DDX42, IGF1R, CDC27

Column: mmc2.xlsx-B-SH2B3
Caption: See also **Table S1**  Table S1. Severe-COVID-19-associated genes identified by RefMap, related to Figure 2
Genes (213): PIK3R5, PPP6R2, ISG20, ARHGEF3, QSOX2, TGOLN2, KLHL6, NCOA2, TBC1D22A, ATG16L2, ZC3H6, MAPK6, RFX3, HNRNPK, MYO1E, SIL1, BCR, TRAM1, SLC35F5, KLF13, USP36, PRKCZ, TRABD, FBXO28, PNPLA8, MORF4L1, HSCB, PPIB, EPB41L4A, DAPK1, KDM3B, RASSF3, IBTK, BBX, CTNNA1, RPS27L, ITSN1, TRIM37, RAB30, IGF1R, PPM1B, MRTFA, ZNF280D, RSRC1, PAG1, UBXN4, METTL8, ARSG, CSGALNACT1, FKBP5, SNTB1, LZTR1, SPIDR, ATR, LPP, PITPNB, SETDB2, PACSIN2, DENND3, CYRIB, PPARA, AGO2, SMAP2, MAPK1, MCOLN2, TAF1D, CFDP1, COMT, COPB2, GRAMD4, EIF3L, ZNF804A, BCL2L13, TPST2, BCL2, RNF19A, SNED1, CDK13, TAF5L, CLPTM1L, EPSTI1, RUNX1, TNFAIP8, SNX13, XBP1, HMGXB3, DDX46, TNRC6B, NAV2, GRN, MZB1, MAP3K13, TRIO, JARID2, MSRA, USP37, MCPH1, RBM6, DGCR2, IFNGR2, SNAP23, HDAC4, SREBF2, PARVG, ACO2, NSMCE2, ATP8B2, RALGPS1, ATP6V1E1, LARS1, MAD1L1, CHD3, LTB, LSAMP, ASAP1, MYH9, FCHSD2, HEATR5B, WNT5B, ZFAT, MED15, ATP13A3, SMYD2, RARS2, HLA-DQB1, GLG1, TTC28, PCCA, MEI1, HTT, AMPD3, CBL, BLK, HERC1, CYTH4, NLK, SYN3, INTS10, PTP4A3, STK39, ZCCHC2, ACYP2, MEF2C, RPS6KA1, ATXN10, PCMTD1, INTS8, AUTS2, PTK2B, CYTH1, RALGDS, NCOA7, ACOXL, TCF20, TMEM184B, ARAP1, DDX17, FNDC3A, SRPK2, DERL3, FBRSL1, MICAL3, MTMR3, L3MBTL4, KATNBL1, PXK, CAPZB, IL6ST, CRTC3, ARHGAP25, CHD7, CCDC93, KLHL22, AKAP13, ROCK2, PDE8A, NDUFAF6, ANAPC1, CUX1, CMSS1, CASC3, SMARCB1, XRN1, TCERG1, WIPF1, TRAM2, EWSR1, PGS1, GGA1, DIAPH1, PIGL, GKAP1, PISD, PI4KA, PARVB, NLRC5, ZNF638, ARHGAP27, STAU2, CABIN1, EP300, ZFR, SECISBP2L, PIM3, HDAC7, SNX1, TRAPPC9, CDC27, ZNF710, SDCCAG8, ARFGAP3, FYTTD1, RAB6A

Column: mmc2.xlsx-cap1-HLA-F
Caption: See also **Table S1**  Table S1. Severe-COVID-19-associated genes identified by RefMap, related to Figure 2
Genes (286): CA4, NEURL1B, SECISBP2L, APOL3, ATXN2, ZFR, NCOA2, PPM1F, CEP63, TRIO, ATP6V0E1, SPIDR, NBEAL2, IL6ST, MED13L, ZBTB38, ITGA5, CORO1C, SNED1, BBX, STAU2, TCF20, FBXO28, NDFIP2, ARRDC3, PPP2R2A, PI4KA, RBMS3, KLF13, CRBN, ASAP1, EP300, AHDC1, UBE2L3, FMNL2, SLCO3A1, RNF130, ROCK2, NDUFS4, ZNF704, ITSN1, ZDHHC3, TNFRSF1B, TPM1, ZCCHC2, AAK1, SHANK3, TRIOBP, RBM33, VAPA, CHSY3, TRAPPC9, L3MBTL4, STK24, MRTFA, CYRIB, SNAP23, BCAR3, RORA, FDFT1, CABIN1, KIAA1671, DDX46, EMID1, ZBED4, TAGLN2, NOSTRIN, TMEM184B, KSR1, USP36, GNA14, DIP2B, TBC1D2B, DENND3, TCF12, RBPMS, CAPN2, UBXN4, FARP1, CRTC3, PCCA, CYB5A, CENPC, PITPNB, PDLIM7, RAB6A, LSAMP, SMAD6, MACF1, GALK2, TNRC6B, SRPK2, STAB1, DNM3, PIAS1, SSH2, MLXIP, MSL1, SUB1, XRN1, IL17RA, CTIF, VWA8, HIVEP3, ATR, SHE, HDAC7, SH2B3, MYH9, BCR, NCALD, NAV1, ZNF366, LARS1, MAML1, PPP6R2, PTPRM, PACSIN2, RAI14, LDLRAD4, PDIA3, PIM3, BTNL9, NR3C2, FAF2, RBMS2, KIF13B, MLPH, RPL14, SERINC5, RBM6, ANKRD44, MED15, GHR, SIL1, CTSB, FKBP5, SUN2, MAPK6, HDAC4, CECR2, TBC1D22A, SGCD, ATG16L2, PCDH12, ZNF638, PARVB, TTC28, PGS1, SREBF2, GRB10, ILKAP, RARS2, CFDP1, FAT4, GSDMD, STK3, MICAL3, MYO1E, MTMR3, TGFBR3, ATXN10, VGLL4, CYTH1, FRMD4B, ZNRF3, CASC3, TMEM100, CTSH, PLEC, PRPF40A, S100A10, PLEKHA2, DOP1A, SH3BGRL2, ZBTB20, RSRC1, OPA1, NAPG, PTK2, AGAP1, PRKAR1B, MEF2A, PRKCE, ANO10, VWF, EXT1, RB1, PLCL2, ACYP2, HTT, RBFOX2, CLDN5, PPIL2, GRN, MCPH1, MSRA, PTPRG, CDC14A, CCDC88A, PRKDC, KATNBL1, NOL10, JAK1, TCERG1, RMND5B, KDM3B, TIMP3, EPSTI1, ARFGAP3, PIK3CB, NFKB1, HMGXB3, RBX1, DMXL2, HLA-DQB1, ZNF710, HPCAL1, MAGI1, ARHGEF3, ERGIC1, PIK3R1, RAPGEF2, TRAM2, AKAP13, PARP8, CHD2, CTNNA1, FNDC3A, ZNF280D, TRAK1, JARID2, ATXN7L1, BRD1, TRPC1, MYO10, MN1, VAV2, PPM1B, FOXP1, ATP13A3, BDP1, GLG1, XXYLT1, BAALC, DIAPH1, PDGFB, PRRC2B, PDE4D, AGO2, EWSR1, HLA-A, AOPEP, SPTBN1, FYTTD1, TPST2, IKBKB, MEIS2, CAPZB, NSMCE2, ST3GAL1, DGCR8, ALS2CL, DDX17, ZNRF1, POLDIP3, PAG1, CAST, FGF12, SNX13, SLC35F5, AUTS2, NAMPT, RASSF3, ANKS1A, VIPR1, ITGA1, SH3BP5, FCHSD2, PTK2B, SPC25, KRAS, UBXN7, PICALM, ARHGAP27, EPHA4

Column: mmc2.xlsx-cap2-HLA-F
Caption: See also **Table S1**  Table S1. Severe-COVID-19-associated genes identified by RefMap, related to Figure 2
Genes (254): PPIL2, MBNL2, TBC1D2B, AKAP13, GRN, PTPRM, BRD1, SERINC5, CCDC12, PPP1R12A, RPL7A, EFCC1, FGFR1, RAB6A, AFAP1L1, ITSN1, THSD4, PKP4, SH2B3, TRAK1, RAB11A, BCR, AHDC1, SHANK3, FNDC3A, TOM1, THRB, PACSIN2, MYO1E, NFYC, PRKAR1B, SERF2, MTMR3, PRKDC, PPM1F, NSMCE2, MAPK6, PRPF40A, PARVB, SYNPO2, PDE8A, PIK3R1, AAK1, ST6GAL1, TMEM100, NCALD, TCERG1, ENTREP2, TGFBR3, ZBTB20, ZNF710, EIF4ENIF1, GALK2, TRIO, PTP4A3, TTC28, TBC1D9B, EMID1, DIP2B, PTPRG, GRB10, CDC14A, IKBKB, PGS1, SASH1, RASSF3, TRAPPC9, STK24, MED15, USP37, SSH2, NAV1, RB1, HTT, ANKRD44, OPA1, FRY, WNT5B, KATNBL1, PRRC2B, RBFOX2, PDGFB, ZNF638, JARID2, PTBP2, FHIP2B, CA4, TRPC1, XPNPEP3, RBM6, TPD52, LDLRAD4, CAPZB, PRKCE, LTBR, RBM33, RMND5B, ARHGAP26, ARHGEF3, ATXN10, MRTFA, MYH9, MCPH1, OCLN, SPTBN1, SH3BP5, ZFR, FKBP5, PREX2, STK3, FGF12, SGSM1, VIPR1, AOPEP, JADE2, SECISBP2L, RALGPS1, SLC35F5, PLXNC1, TBC1D22A, PTK2, BDP1, ITGA1, TMEM184B, BCL2L13, SREBF2, CRYBG3, PITPNB, MICAL3, ILKAP, HLA-A, LMF2, SPRED2, PLEKHA2, CTIF, SLC25A25, PARP8, SNX1, ACYP2, ITGA5, FBRSL1, HDAC7, XXYLT1, BNIP2, SYN3, RHOA, JAK1, PLCL2, USP13, RNF145, PICALM, SDCCAG8, VGLL4, ATXN7L1, ZCCHC2, EWSR1, SLC9A9, APOL3, RNF170, HMGXB3, HPCAL1, SHISA5, LPP, CRTC3, GLG1, PCMTD1, BCAR3, CABIN1, BBX, FARP1, CFDP1, OAS2, PPP6R2, MN1, KRAS, ZMYM2, RXRA, PPM1B, HDAC4, ZFYVE28, MGAT3, HIVEP3, CTSB, DDX17, AKT3, VWF, DACH1, TCF12, FDFT1, NOTCH1, UBE2E1, STAU2, AGO2, DIAPH1, DDX46, CPNE8, NCOA2, PI4KA, OTUD7A, CROCC, DGCR8, UBXN4, MCAM, GHR, RAPGEF2, SIL1, CYRIB, KLF13, RNF19A, NOSTRIN, IGF1R, ERGIC1, AUTS2, IL17RA, TGOLN2, RAB30, ZNF704, TPST2, SNAP23, ROCK2, ACO2, DGCR2, DENND3, SPIDR, PLEC, PAG1, CHP1, PDIA5, ERICH1, MEIS2, ZBTB38, EP300, MORF4L1, TIMP3, TNRC6B, RBX1, PCCA, SNX13, CASC3, SHE, GCOM1, CYTH1, CRBN, ANXA4, VDAC3, CAPN2, EXT1, ASAP1, CTNNA1, CYB5A, PIAS1, CBL, ST3GAL1, PLXND1

Column: mmc2.xlsx-ciliated-ZDHHC17
Caption: See also **Table S1**  Table S1. Severe-COVID-19-associated genes identified by RefMap, related to Figure 2
Genes (284): ITSN1, KIAA0825, PCDH7, NCOA2, SLCO3A1, FREM2, SIL1, RAB36, ZNRF3, FRY, PCED1B, RBM6, GRHL2, EWSR1, ZDHHC11, JARID2, SLC20A2, NR3C1, MTMR3, CIMAP1B, TNRC6B, KIAA1671, XBP1, PLCL1, CABIN1, TRA2B, CCDC24, HTT, RBM33, ZKSCAN1, FAM227A, TMEM131, FOXO3, TBC1D22A, ZNF292, MITF, MAPK6, TCF20, ASXL2, EYA1, CCDC171, WNT5B, ZNF516, MYO1E, MACF1, RALGDS, MAPK1, THSD4, ZNF704, MECOM, MYO1B, DOCK5, TLE4, SNX13, CYB5A, PCMTD1, APP, TEX9, NSF, KANSL1, ZNF106, OCLN, CYTH1, MTA3, ZBTB20, TRPV4, AOPEP, CCDC13, PRKCE, MAPKBP1, ZFR, ICA1L, LDLRAD4, VGLL4, UBXN11, FCHSD2, CERS6, B4GALNT3, VMP1, RBFOX2, RAB6A, TSPAN3, ZDHHC11B, TRPS1, LZTFL1, NDUFAF6, ARHGAP39, PRR14L, CFDP1, DMXL2, DZIP1L, ANAPC1, PLA2G6, HMGXB3, BTBD1, STK3, DENND6B, RBPMS, KATNBL1, MYO10, EXT1, CTSH, FAM81A, XPNPEP3, ULK4, MED15, TMPRSS2, SNED1, RB1CC1, ARHGEF3, FAM161A, CCDC157, L3MBTL4, ARHGAP42, DDX46, PACSIN2, OSBPL6, PDE4D, ATP11A, PARP8, FAM216B, MBP, NFIB, MSL1, ATP2B4, FBRSL1, RAP1GAP2, TRAK1, PMM1, UIMC1, CAB39, STARD13, TOX, PCCA, ATXN10, TCF12, WWC1, TRAPPC9, LIMK2, PPM1H, NISCH, TTC7A, CTNNA1, SRGAP3, CELSR1, NEGR1, FKBP5, CDC14A, HDAC4, UBE2E1, RAPGEF2, PLXNB2, NEDD4L, BBX, EFCAB6, MTSS1, PIGL, MSRA, C22orf15, STAU2, AMPD3, RHOA, MYLK, OXR1, REV1, ROCK2, KSR1, XRN1, PACRG, AGO2, PPP6R2, FARP1, SCARF2, SPIDR, ZNF638, CDK13, TYMP, PRKCZ, SYK, INTS8, DHX57, PTPRF, FNDC3A, EP300, MRTFA, XRRA1, RHPN1, LRRC71, CES1, PSD3, AFF3, ERGIC1, KREMEN1, IFT74, ATP13A3, MICAL3, TRIM37, SOX5, TCERG1, MED13L, MAML3, EPB41L4A, FHAD1, PTK2, SCNN1A, SMYD2, MYH9, MEF2A, RAB11A, SERINC5, LRRFIP2, CLSTN2, CAPN2, IGF1R, GRM7, LPGAT1, SRPK2, SREBF2, ANKFN1, RSRC1, RB1, PI4KA, CTDSPL, BMPR1B, TPST1, RNF19A, PPM1B, PAM, GGA1, CHD2, GLIS3, ARHGAP26, CSGALNACT1, EFHC1, DGCR2, CSMD1, FDFT1, NSMCE2, PGS1, USP34, CBY1, EFNA5, TTC28, PRKCA, SFI1, RNF130, C6orf118, RALGPS1, CAMTA1, CHD7, TNFAIP8, AKAP13, SEMA4B, DLC1, MCPH1, FBXO16, DIAPH1, ACYP2, ATP8B1, ST6GAL1, RGS22, CDC42, PRKDC, KIAA0753, SECISBP2L, TXNRD1, SNX1, NAMPT, PIBF1, KDM3B, UBAC1, IPO11, PKIB, GK5, GNA14, PRRC2B, MOB3B, NAALADL2, DDX17, ABHD2, CMTM7, FHIT, ZNF236, RAB31

Column: mmc2.xlsx-club-EP300
Caption: See also **Table S1**  Table S1. Severe-COVID-19-associated genes identified by RefMap, related to Figure 2
Genes (320): CYTH1, BBX, KATNBL1, UBE2E1, AP1S3, SNX30, FARP1, SIL1, PRKCZ, AFAP1, SERF2, ZNF710, UBE2L3, DGKD, HIVEP3, MACF1, SLC20A2, ABHD17C, RAI14, WASL, FNDC3A, XYLT1, TMEM184B, HSDL2, SNX1, SERINC5, RBM33, USP37, SULF1, KDM3B, CAPZB, ZC3H7B, PI4KA, PBRM1, ENAH, ST3GAL1, ITSN1, ZNF236, TRABD, PLEKHH2, KLHL22, MEF2A, MCF2L, TMEM132D, SH3BP4, ZFR, RB1CC1, RBX1, CAB39, RAPGEF2, MAPRE2, BCAS3, BCL2L13, HSPA4, CAPN2, RHOA, KIAA1671, NOS1AP, GRHL2, DGCR2, SLFN5, GOSR1, SEMA4B, EIF3L, PLXNB2, USP34, TCERG1, NCOA2, SFI1, ASPH, PIM3, CTSH, CMTM7, NDST1, SLCO3A1, SPRED1, LIFR, SYNCRIP, EPB41L4A, RALGPS1, TRPS1, PDE8A, DCTN4, TMCC1, POR, EHBP1, CABIN1, ATP11A, SLC35F5, CNTN4, ABCC4, ATAD2, PDE1A, NSMCE2, UBXN4, SRPK2, IVD, MAGI2, CPQ, NFIB, EIF5B, BCR, MED15, ERGIC1, TRIM37, SCNN1A, CTIF, GGA1, MTMR3, STAU2, DDX17, WWC1, FKBP5, HMGXB3, MBP, ST6GAL1, ANAPC1, RORA, NPNT, MYH9, RSRC1, HNRNPK, COPB2, VGLL4, CHD3, CERS6, PDE4D, RARS2, SGSM1, PITPNB, EWSR1, B2M, ZNF704, TMPRSS2, TNRC6B, NSMAF, BRD1, PRMT8, RBM6, MYO1E, PEBP4, FOXO3, TCF20, AHDC1, PGS1, ARL8B, NTM, DMXL2, PAG1, RBMS3, MITF, RAB6A, NAMPT, PPM1B, MED13L, IL6ST, CP, MLPH, HDAC4, ZBTB38, SPAG16, MTA3, XRN1, TACC1, PPARA, OCLN, ASCC2, MICAL2, PISD, REV1, HLA-A, GK5, ZFYVE16, ITGB6, CEP170, PRKDC, MAPK6, SPIDR, MYO5A, CENPC, NCKAP5, LRRFIP2, PIGL, MAPKBP1, GRHL1, RNF19A, TTC28, SORT1, PPP6R2, DIAPH1, MSRA, LIMA1, PLCL1, MME, PTPRF, ROCK2, VWA8, PTK2, ARHGEF3, MRTFA, MET, CMSS1, B4GALNT3, TBC1D22A, UBXN2A, XBP1, ARK2N, SNED1, TLE4, ZNRF3, DAP, HDAC7, BMPR1B, ZNF638, SNX13, MYO1B, COBLL1, WNT5B, FMO5, SETD2, NAALADL2, AKAP13, PRRC2B, STK24, CCDC12, SDCCAG8, PSD3, TRIO, NDUFAF6, ABO, NIBAN1, ATP8B1, CLEC2D, DDX42, GLIS3, AGO2, LARS1, GGT5, CCDC91, APP, C8orf34, TTC7A, FGF12, DOCK5, SMAP2, FBXO28, FBN1, DDX46, PARP8, FHIT, FDFT1, OXR1, KANSL1, TBC1D2B, L3MBTL4, TMOD3, NOL10, LIMK2, METTL9, RPL14, YPEL2, SORL1, USP36, HTT, CTNNA1, SPRED2, IGF1R, SMARCB1, ATP13A3, ARFGAP3, INTS8, NDUFS4, ZNF516, CD9, PACSIN2, NSF, UGCG, XRCC4, CRTC3, ATXN10, SLC25A17, JARID2, MAGI1, RAD23B, ANKRD11, MECOM, FRY, ILRUN, MAML1, RBPMS, ZBTB20, NEDD4L, BTBD1, COMT, ACYP2, PRDM16, TSNARE1, FOXJ3, EXT1, GLG1, CELSR1, RBFOX2, EFNA5, GKAP1, MORF4L1, RNF130, CTDSPL, PCCA, PRR14L, RNF145, CBL, MSL1, LPAR1, ZNF106, GNAI1, FCHSD2, ATR, KIAA0825, SREBF2, RAB31

Column: mmc2.xlsx-erythrocyte-DNAH17
Caption: See also **Table S1**  Table S1. Severe-COVID-19-associated genes identified by RefMap, related to Figure 2
Genes (160): DGCR2, ARFGAP3, PDE6H, EWSR1, AGO2, GADD45G, EVPL, GPRC5A, UBXN4, DENND6B, HIRA, UBE2L3, TOM1, MEI1, KDM3B, SERF2, IL17RA, ELF3, AFAP1L1, EPB41L4A, FILIP1L, UBXN2A, HMGXB4, RARS2, HDAC4, STK3, BCR, PGS1, CLPB, IL1RAP, CAB39, PSMD2, SNX1, CDC14A, TIMP3, CASC3, GLG1, GKAP1, TRAPPC11, ORC3, MTSS1, DOCK5, DDX17, SUSD3, PACSIN2, IFNGR2, KLHL22, CCDC13, ELOVL1, TMEM39A, LARS1, PXK, JOSD1, RGS16, GRAP2, KCTD17, NAMPT, EPSTI1, TRAPPC9, CTNNA1, RBM6, RPS27L, ST13, KATNBL1, TRAM2, MORF4L1, ISG20, CCDC93, GIPC2, RNF130, DDX42, C5orf24, TYMP, AP1B1, ATRIP, MED15, TRIOBP, TRMT2A, FKBP5, BTBD1, URB2, FNDC3A, ACOX3, CSNK1E, CHST11, TUBGCP6, PI4KA, STAB1, EIF3H, KIAA1671, SECISBP2L, ZC3H3, ZBED4, TBC1D22A, STK17B, SLC25A17, TRABD, FBXO28, VEGFA, TOP1MT, BRD1, UBXN7, HPS4, TCF20, PTP4A3, CHP1, PISD, WNT5B, HMGXB3, SREBF2, CYTH1, CIMAP1B, OBSL1, ZNF638, NCOA2, SDCBP, PPP6R2, VAMP8, PNPLA8, ATP2B4, MYO1E, UBXN11, ATF1, ARHGEF3, PLEKHA2, PIK3IP1, CBY1, CCDC12, ATG16L2, SPIDR, DGCR8, ATP6V0B, CRTC3, MRTFA, CAPZB, CERK, DDB2, ACYP2, TTC28, HTT, PIGL, MAPK6, BNIP2, MYH9, RPL29, EIF4G1, TMCC1, ZCCHC2, MSL1, RAB6A, PEBP4, IQGAP2, GSDMD, CAV1, ERC1, PLXNB2, USP37, MED13L, CBX7, HLA-F

Column: mmc2.xlsx-lymphatic-ZDHHC14
Caption: See also **Table S1**  Table S1. Severe-COVID-19-associated genes identified by RefMap, related to Figure 2
Genes (243): LDB2, FBXO28, UBE2N, MCPH1, SORBS3, ATXN7L1, BCR, CROCC, CMSS1, CYTH1, FNDC3A, PPP6R2, KCNIP1, CGNL1, JOSD1, ATR, LARS1, ABO, LYRM4, SFI1, LIMK2, MAGI1, AGO2, PI4KA, TM6SF1, L3MBTL4, ADAMTS15, NRP2, IL6ST, USP13, EPB41L4A, NAMPT, DIAPH1, GNPAT, CFDP1, IFNGR2, KAT2B, CDC14A, HTT, CYB5R3, XRN1, IGF1R, TRPC1, STAB1, TRAPPC9, DCLK2, CTIF, LAYN, TCERG1, FBN1, ROCK2, PDE1A, PACSIN2, FMO5, MYH9, SMTN, JARID2, CECR2, TLE4, FOXP1, SHE, MAPKBP1, LSAMP, NCOA2, RAB11A, PPM1B, UBXN4, HNRNPK, CHD2, RNF130, OPA1, MICAL2, RASSF1, CRBN, FBRSL1, FHIT, SNED1, BBX, DAPK1, AAK1, ZNF280D, DTX1, MED13L, RARS2, XPNPEP3, KATNBL1, SECISBP2L, TBX1, TRAK1, DMXL2, SPIDR, NOL10, EP300, SNX13, FARP1, RBM6, PAM, DOCK5, SH3BGRL2, CTNNA1, FKBP5, FAT4, BRD1, CABIN1, MICAL3, DDX46, PRKDC, FILIP1L, PPP2R2A, FRY, DROSHA, PTBP2, INTS8, ARHGEF3, IPO11, MSRA, APOL3, GLG1, USP36, NFIB, FRMD4B, CDC27, OTUD7A, ZFR, PPIL2, MTMR3, EDNRB, PIGL, TIMP3, KIAA1671, AOPEP, SSH2, LDLRAD4, CAPZB, PREX2, TPST2, APP, ATXN10, PPM1F, SH2B3, TPST1, TSPAN11, MAML1, MEF2A, RBM33, RAB6A, PRKCE, MTSS1, PDIA5, ZNF704, KDM3B, KALRN, ZBTB20, SGSM1, SNTG2, RSRC1, AUTS2, BCL2L13, MEF2C, MSL1, RNF19A, ATP11B, TRIOBP, PCCA, KRAS, IKBKB, YPEL2, ST8SIA1, PIP5K1A, DDX42, SLC35F5, CLIP1, PDLIM7, MED15, SREBF2, SIL1, NDFIP1, TIE1, GSDMD, PITPNB, ZC3H6, PCMTD1, SMYD2, ABI3BP, ITGA5, MAML3, RORA, TCF20, ITSN1, AKAP13, PARD3B, GGT5, CENPC, VDAC3, PIM3, SNX1, ERICH1, CRTC3, ARHGAP26, MYO1E, CARD10, TBC1D22A, PRRC2B, ZNF516, RBFOX2, AHDC1, PAG1, ATG10, GALNT10, ZNF638, HDAC4, TTC28, HID1, TRIO, ABHD2, EMID1, ANXA4, OSBP2, MORF4L1, DDX17, MRTFA, UBXN7, FBXO7, PISD, PDLIM3, AFAP1L1, OXR1, PARVB, PXK, VWF, SHANK3, TNRC6B, ACYP2, CELSR1, ZZEF1, SEMA3D, SYN3, PIK3R1, SLC20A2, RALGDS, MAPK6, EPHB1, EWSR1

Column: mmc2.xlsx-macrophage-ZDHHC17
Caption: See also **Table S1**  Table S1. Severe-COVID-19-associated genes identified by RefMap, related to Figure 2
Genes (458): MLXIP, MEF2A, WIPI1, CLASP2, METTL16, YEATS2, ASAP1, SIL1, GLT1D1, KIAA0930, RAB11A, NLN, FARP1, MFHAS1, CLIP1, LTA4H, EDEM1, BTBD1, TNRC6B, SLC25A37, NDST1, RNF111, AOPEP, PIK3R5, HERC1, B3GNT5, ABHD2, ATXN7L1, MTMR3, FKBP15, SLC35F5, CFLAR, PIGL, CNTRL, SLA, ATP13A3, PRKCE, STAC, ZCCHC2, TGFBI, EXOC6B, TBK1, CFDP1, PCED1B, MED15, GGA1, RNPEP, FBXL20, HDAC4, TNFAIP8, PGS1, CES1, SMAP2, IL17RA, CDC27, MAD1L1, GK5, PI4KA, USP40, CAST, SNX27, JAZF1, LPCAT2, PTBP2, SETDB2, KDM2B, IL6ST, TPRG1, SERINC5, VCAN, REV1, UBXN7, NCOA2, DIAPH1, TBC1D22A, TACC1, ACSL3, RNF130, SPIDR, TTC17, HNRNPA2B1, NSMAF, TCF12, TTC7A, TPST2, SECISBP2L, PXK, PHLPP1, PITPNB, IQSEC1, ABL1, GRAMD4, PDE8A, ILKAP, UBE2L3, WIPF1, SASH1, DDX17, MBP, DDX42, GAA, CTSB, CAPG, OXR1, TAF1D, VMP1, OPA1, BBX, RYBP, EIF3H, ERICH1, EEPD1, ARHGEF3, BOD1L1, MAP2K1, MARCO, ARSG, TGFBR2, COG5, PARVB, RBMS2, SMC5, ERGIC1, IQGAP2, DYSF, CYB5A, EDEM3, CGGBP1, PTK2, VAPA, CLIP4, CASC3, LPP, VDR, ARB2A, DGCR2, KSR1, LGALS9, SYNCRIP, RALGDS, ITPR2, ZZEF1, HTT, ARHGAP25, FBP1, PPM1B, DOCK5, KRAS, ARHGAP26, LIMK2, JARID2, STK39, SRPK2, SH3PXD2B, FLNB, ACYP2, USP3, EMILIN2, EXT1, PARVG, NAMPT, KLHL6, YTHDF3, EPB41L4A, PIM3, SDCCAG8, UBXN11, TRAPPC11, SLC6A6, CHD2, ABCC5, CABLES1, FNDC3A, SNX13, ATXN10, DTNB, HMBOX1, EPSTI1, BCL2, SLC20A2, SUN2, MERTK, CYRIB, DOCK3, NFAM1, TBC1D2B, PALLD, MYO1E, TNS1, DMXL2, HLA-A, KDM3B, N4BP1, PDE4D, CMSS1, TMEM65, NFYC, PRKDC, AVL9, ANXA4, TCERG1, EPB41L3, TPST1, CYSTM1, TCF20, USO1, BNIP2, PISD, ATR, PACSIN2, VEGFA, KLF13, RAB31, RNF145, PARP8, L3MBTL4, USP36, SLCO3A1, MRTFA, ZBTB20, CUX1, TBC1D5, FRY, FKBP5, TXNRD1, CTSH, SAMSN1, CCDC12, SPRED1, MBNL2, CDK13, RAB8B, TRAPPC9, CYTH1, LYST, ERI1, DDX46, STAU2, HSPA4, SLC2A9, VPS13B, PLXND1, CLTA, RBM6, DIP2B, NLK, RSRC1, RANBP9, FHAD1, PRRC2B, GOLGA4, CTNNA1, MED13L, LYN, RASSF3, GAB2, SLC8A1, SNX30, LSAMP, LHFPL2, KYNU, CPNE8, ARHGAP10, TTC28, PPARG, SH2B3, TRIM38, RAB7A, KDM4C, CTSC, PRR14L, LARS1, KDM1B, GLG1, STK3, ITGA5, ZC3H3, MITF, CIITA, RARS2, TBC1D9B, CARS2, FNDC3B, ANKRD11, MOB3B, AP1B1, SREBF2, ILRUN, MSRA, PTK2B, PPP6R2, LRRK1, RAD23B, NSD1, HMGXB3, MYH9, RFX3, PLCL2, TRA2B, TMCC1, IGF1R, RTN4, TOM1, CDCP1, ROCK2, RNF144B, MSL1, SCLT1, ZNF710, ATP11A, TRIO, MSR1, DGKD, PPIL2, SNX1, FBXO28, FOXO3, CRTC3, ALCAM, ZNF292, AAK1, EIF3E, DOCK2, RFX7, EIF5B, PLEC, IL6R, BCAR3, RHOA, TNPO1, TFDP2, ADCY3, CABIN1, WDR43, ATP6V1H, MKNK1, FMN1, ARL8B, ELMO1, HIVEP3, HPCAL1, TRABD, MCTP1, VAV2, PPP2R2A, PLCL1, UBXN4, LPAR1, NSMCE2, CTIF, DNAJB6, DOP1A, PIK3R1, PRPF40A, EHD4, XRN1, USP34, PPP3CA, RNF19A, STAB1, ARAP1, RAB6A, CCDC91, UBE2E1, CEP170, CDK12, SKIL, TTL, MORF4L1, EP300, RB1, CLIC4, PCCA, MAPKAPK3, CSNK1A1, PCMTD1, FRMD4B, CORO1C, PICALM, EIF2AK4, CPQ, NDFIP1, ANKRD44, TYMP, AGO2, DAPK1, PAG1, ZNF516, KLHL29, CERS6, EIF4E, EIF3L, PCM1, ATAD2B, SSH2, THADA, PLEKHA2, ZMYM2, MAPK6, CLASP1, MCF2L2, SLC45A4, AKAP13, TEX2, GALK2, EWSR1, CCNT2, LPGAT1, TIMP2, SACM1L, ARFGAP3, PRKCD, ACTR3, DDX60L, DOCK8, FAF2, ATP2B1, CERT1, MAPK1, SGK3, CCDC93, CMTM7, ZFR, ASCC2, RBM33, COMT, BCL2L13, CAPZB, SNTB1, LACTB, ATG7, TANGO2, PHF20L1, GLRX, CDC42EP3, MCPH1, ATP6V0B, NDUFS4, HGSNAT, KATNBL1, IKBKB, PIK3CB, IFNGR2, CBL, MECOM, RUNX1, ZNF638, MTF2, NRP2, VGLL4, ATG16L2, TET2, PDIA3, ETV6, PIP5K1A, PARP4, CCDC88A, RPS6KA1
